Gene lists read by software from the paper's tables and supplementary files (Rummagene). Names were converted to human gene symbols, whatever the organism studied; row order is not kept.

Genes (11): AIP, CCNA2, CCNB1, CDC25A, HMGA2, PCLAF, PITX2, PLAG1, PTEN, PTTG1, SOX5
Column: ijms-21-07287.nxml--Gene_Target
Caption: of differentially expressed miRNAs in PAs with their targets and implications is tabulated in **Table 1**  Experimental Information on miRNAs Involved in the Tumorigenesis of Pituitary Adenomas and their Target Genes by Tumor Type is PresentedPTTG1/PBFCDC25AAIPCCNB1PLAG1HMGA2CCNA2PTENPITX2SOX5PTTG1PTEN, TIMP2PTEN-PI3K/AKTKIAA0101HMGA1 and HMGA2

Paper: PMC7583927
